Paper: PMC9479348
Source: Rummagene, which extracts columns of genes from supplementary tables. Genes are given as human symbols even where the study used another organism, and not in the table's order.

Column: 12951_2022_1619_MOESM1_ESM.docx-0-Nanobody
Caption: against SARS-CoV-2, we panned the ASyNAL library against three antigens, including the spike protein, S**1**  Additional file 1: Table S1. Epitope binning of spike nanobodies. Table S2. Cryo-EM data collection, refinement and validation statistics. Table S3. Conservation of epitopic residues in RBD for C5G2 binding from natural occurring SARS-Cov-2 variants
Genes (6): CLIC1, CENPX, UBA7, C5, F12, CD80
